Paper: PMC13581577
Source: Rummagene, which extracts columns of genes from supplementary tables. Genes are given as human symbols even where the study used another organism, and not in the table's order.

Column: v1.xml-Table_1-Gene
Genes (16): ISG15, TLR3, RNF31, STAT2, SIKE1, GBP2, TREX1, IFIH1, IRF7, SMOC1, STAT1, IFIT3, TRIM25, RIGI, TNFRSF11A, IRF9

Column: DataSheet1.pdf-9-Gene
Genes (7): TNFRSF11A, IFIH1, STAT1, OAS1, ISG15, EIF2AK2, IRF7
